Paper: PMC10218642
Source: Rummagene, which extracts columns of genes from supplementary tables. Genes are given as human symbols even where the study used another organism, and not in the table's order.

Column: genes-14-01067.nxml--Genes
Caption: mRNAs were significantly downregulated in the H/N group and upregulated in the (M+H)/H group (**Table 2**)  17 genes in the H/N comparisons that are regulated in the opposite way in the (M+H)/H comparisonsUNC13CSTARMMP9PET117HSPA6FGL2TRIB1FOSFOSBMAK3P8SFRP4JUNATF3FIBINSTC1TGM2DLX2
Genes (9): ATF3, DLX2, FIBIN, FOS, FOSB, HSPA6, MAP3K8, PET117, TRIB1

Column: genes-14-01067.nxml--Gene
Genes (16): ATF3, DLX2, FGL2, FIBIN, FOS, FOSB, HSPA6, JUN, MMP9, PET117, SFRP4, STAR, STC1, TGM2, TRIB1, UNC13C
